Gene lists read by software from the paper's tables and supplementary files (Rummagene). Names were converted to human gene symbols, whatever the organism studied; row order is not kept.

Genes (8): HECW1, ARMH4, GLCE, SH3GL3, FBN1, SCN5A, MAP3K21, ADAMTS3
Column: 13059_2023_2905_MOESM11_ESM.csv--gene; 13059_2023_2905_MOESM13_ESM.csv--gene
Caption: Additional file 11. TAD_expression_cscore_BA.csv Concordant gained TAD activity, increased gene expression, and BA compartment switch

Genes (10): PDPN, ARHGEF10L, FOXP1, NEGR1, TNFAIP8, CD109, DMXL1, ANGPT1, ROBO2, NRG3
Column: 13059_2023_2905_MOESM10_ESM.csv--gene
Caption: Additional file 10. TAD_expression_cscore_AB.csv Concordant lost TAD activity, decreased gene expression, and AB compartment switch

Genes (14): ARHGEF10L, ANGPT1, NRG3, MPPED1, NLRP4, CTU1, TNFAIP8, ROBO2, PDPN, FOXP1, MAP1A, NEGR1, DMXL1, CD109
Column: 13059_2023_2905_MOESM12_ESM.csv--gene
Caption: Additional file 12. TAD_expression_down.csv Concordant lost TAD activity and decreased gene expression

Genes (147): ELF1, SMARCC1, KDM1A, SETDB1, GATA2, SP1, SUZ12, NCOA3, ESR1, RUNX1, HSF1, BACH2, GATA6, POU2F2, LYL1, KDM5B, RARG, BATF, RAD21, FOSL2, CDK9, HDAC1, CEBPB, TBP, RUNX3, SMC3, PHF8, TCF3, CBX2, TFAP2A, IRF3, STAT3, EZH2, TCF12, ZNF274, RBBP5, SIX5, TCF7L2, AFF1, POLR3A, CCNT2, TAF1, YY1, IRF2, WRNIP1, TRIM24, PPARGC1A, MED21, ELK4, ZNF143, FOSB, CHD1, KDM5C, NFYA, IKZF1, MEF2A, SMC1A, CREBBP, RXRA, HDAC2, GFI1B, NSD2, CTCF, ZNF263, ETS1, TP53, VDR, POU5F1, E2F4, CBX8, FOXA2, SPI1, RNF2, GTF2B, MYB, ZBTB33, BCL6, NOTCH1, ATF3, BRD4, BRF1, RARA, ZNF217, ZZZ3, SMARCA4, POLR2A, SAP30, AR, USF2, KMT2A, CBFB, RBPJ, NR2C2, SOX2, BDP1, EGR2, NFYB, STAG1, NR3C1, BCL3, FOXP2, BRF2, SMAD3, NR2F2, ESR2, NCOR2, CDX2, SMAD1, BHLHE40, SMARCC2, TAL1, REST, MED1, NCOR1, KDM4A, IRF1, MEIS1, NANOG, ERG, SUPT20H, GATA1, HNF4A, E2F6, MYC, HMGN3, MAFK, PML, MYH11, STAT2, CEBPA, E2F1, SIRT6, FOS, GATA3, SRF, BCL11A, JUN, STAT1, PGR, EP300, RUNX1T1, FLI1, NFE2, CDK7, LMO2, GABPA, BCOR
Column: 13059_2023_2905_MOESM5_ESM.tsv--antibody
Caption: Additional file 5. LOLA_enrichment_results.tsv LOLA Analysis Results File

Genes (13): FGFR2, ROR1, LAMB3, RASGEF1B, TAOK3, EPSTI1, SUCNR1, DOCK1, IL16, DOCK4, PALM2AKAP2, ADAMTS12, KCNMA1
Column: 13059_2023_2905_MOESM6_ESM.csv--gene
Caption: Additional file 6. shared_comp_genes_down.csv Expression of decreased genes with shared AB compartment switches

Genes (50): DNAH6, TENM3, STRAP, IRS1, EPS8, GOLIM4, OPN3, SLC12A2, DCUN1D5, ZDHHC2, TENM2, NMRK1, MREG, DNAJC1, SESTD1, NDUFB6, GPR85, RTKN2, FAR2, CIBAR1, ABLIM1, KLHL25, ZCWPW2, CBLB, DYNC2H1, GLRX2, TLE4, ABCA1, ATP2B1, SMAP1, PPA2, SMCO4, SH2D4B, SETBP1, TENM4, UBE2E3, PLCB1, IRAK1BP1, ANK2, MTMR2, CTSC, DLG2, LRRK2, GNG5, SLC8A1, SERPINI1, MSH4, HS3ST3B1, THSD7A, RAP1GDS1
Column: 13059_2023_2905_MOESM7_ESM.csv--gene
Caption: Additional file 7. shared_comp_genes_up.csv Expression of increased genes with shared BA compartment switches

Paper: PMC10071675
